Paper: PMC4046763
Gene lists read by software from the paper's tables and supplementary files (Rummagene). Names were converted to human gene symbols, whatever the organism studied; row order is not kept.

Column: 12864_2014_5686_MOESM2_ESM.xls-DEGs-Gene_Symbol
Caption: With the threshold of absolute log**2**  Additional file 2: Tables, DEGs and gene sets enriched with DEGs. The 551 identified differentially expressed genes (DEGs) of three comparisons: Cancer/Normal (C/N), Cancer/Pericancerous (C/P) and Pericancerous/Normal (P/N). The value "NA" means that this gene (row head) is not a DEG in this comparison (column head). And the 868 non repetitive gene sets that enriched with the nine groups of DEGs (nine circles in Figure 1) by both two enrich method (hypergeometric test and GSEA). The value "NA" means that this gene set (row head) is not enriched with this group of DEGs (column head). (XLS 396 KB)
Genes (545): TRAF5, ADAMDEC1, CEP41, PTGS2, UGT2B7, HLTF, MS4A1, PCK1, RNF24, SPC25, SLC37A1, GINS2, PRTFDC1, LECT2, FAT1, GAGE1, HPCAL4, ANLN, ATP2B4, RAP1GAP, HS3ST1, CAP2, TSSK2, AR, IGSF3, DPYS, KBTBD11, SLC2A3, UCHL1, NLRC4, MND1, MTTP, AFM, APOF, GPR39, CMTM6, HOXD10, EFHC1, PON1, CES3, SKAP1, ORC1, RASSF9, OSBPL3, MTMR11, TCL1A, ACAT1, EPCAM, ASPM, GLYAT, HK3, PRIM1, INAVA, E2F3, MINAR1, MMP1, KCNK17, CDKN3, SLC22A1, DLG2, ABCA8, CD5L, CTH, MSRA, PZP, NR1I2, PLA2G7, APOA5, MTMR2, ZNF165, CDO1, CYP4F2, MME, COL15A1, DBH, CDKN1A, ALDH6A1, GCDH, IL6, B3GNT5, MAEL, CAT, PHKG1, CHEK2, RFC4, SCN2B, ANXA3, COLEC12, PMCH, MAGEA1, CD69, GTSE1, CDC14B, MLF1, CBS, KIF23, TMEM51, TIMP1, XPNPEP2, UBD, HKDC1, CCL15, MMP9, P2RY12, LRRC1, SERPINC1, DMGDH, SERPINA7, DKK1, LYVE1, F9, LIPC, BFSP1, SC5D, ECHDC2, CACNB3, SAA4, NRCAM, FETUB, CCL8, PDZK1IP1, STAB2, ABAT, ANGPT1, CH25H, SIX4, COL4A1, AQP9, XK, NLRP3, CDH19, ZSCAN32, MCM10, KIF3A, CTSV, KCNJ6, SLC4A10, KLF5, AGXT2, UPB1, MASP2, ALDOB, NR4A2, TMPRSS15, C8B, ARL14, HOPX, MAT1A, ITIH1, NTS, UGT1A1, IL13RA2, ARFGEF2, GCKR, GABRE, F11, GINS3, HLF, PLCE1, RAD54L, SULT2A1, S100P, SLC39A10, TRIO, FABP5, GNG3, LCAT, GHR, THRSP, MAD2L1, AKR1B10, SPP2, MARCO, KIF15, SRGAP1, GLYATL1, RBP5, RAD1, PRC1, PLAU, CTLA4, RARRES1, ANGPTL1, TTR, SPOCK1, MOCS2, CDH13, ZFP36, LXN, MPDZ, GABRB2, DESI2, MUC13, AOX1, COXFA4L3, INHBC, SERPINE1, KDM8, AHSG, CYP2C9, GCK, POLA1, SRD5A2, SEC14L2, IFT172, PODXL, SLC22A15, CD24, LCN2, C6, SARDH, RGN, VNN2, PRIM2, CENPA, UGT8, DRC11, CYP27B1, PXMP2, NCAPG, HAO2, HOXB1, EFHD1, CPS1, EPHX2, OTC, CR1, LOXL1, UBE2T, HRG, SCG2, KRT23, TOP2A, ANG, OIP5, LAMP5, ORM2, ZFP28, ITGA2, SLC16A10, IMPDH1, RETREG1, DGAT2, ITGB3BP, LEPR, TSLP, GSN, TP53BP2, TDRKH, PPP1R3B, PIMREG, EHD3, ARRDC2, IGFALS, CYP2C18, AGL, ARG1, THBS4, NCEH1, CYP26A1, PDE1B, MMP12, PHLPP2, SLC2A5, SLC6A12, AREG, ROBO1, SLC22A7, UBASH3B, CYP1A1, SORD, TRHDE, ENO3, PBLD, SERPINB8, SEMA3G, PAH, CYP3A4, ELOVL4, SPEF2, LMCD1, WAC, KLF8, COLEC10, STC1, A1BG, RRM2, AURKA, FERRY3, NEB, BUB1, TLCD3A, KCNN2, RAB34, SDS, PTPRG, ACSM3, KMO, SMC2, SLC10A1, SPINK2, PRR15L, WAS, FMO3, PROZ, KCNJ16, CYP39A1, TNFSF4, SHBG, MCM6, TACSTD2, KIF4A, PPP1R3C, TDO2, LRRC40, CHEK1, PTPRO, LILRA2, MDM4, NCAPH, SMARCD1, HIGD1B, GATM, GCNT3, AP1M2, EGR1, OCA2, SLC1A2, CDCA7, LPA, CYP8B1, THY1, HAMP, IL3RA, PCDHGA3, GCGR, HBEGF, FBP1, MMP11, ADRA1A, IGFBP1, APOLD1, PPP1R1A, CDH16, FAM107A, PLCB1, NUP155, MACIR, SLC1A5, ESR1, BAAT, TM6SF1, LOXL4, CLC, PARPBP, KCNJ5, LIMK2, ETNPPL, ALDH2, SLC17A2, HILPDA, XPR1, CDC25C, KLKB1, BATF3, RTP3, FOS, KPNA2, GSTZ1, ASS1, ITGAE, COL1A2, MAGEA12, ETFDH, FCN3, TMEFF1, PLGLB2, ECM2, CCRL2, HSD11B1, CD3E, PCDH20, GLUD1, DIO1, MBL2, SACK1D, BCAT1, XRCC4, ADH6, FXYD3, HPD, HOXD4, MSX2, EVA1A, DIRAS3, BBOX1, SPINK1, PRM1, ST8SIA1, HGFAC, VIPR1, GMEB2, HBD, CD209, CIT, ATAD2, CDK1, SSX3, CHRFAM7A, STMN1, ATP8B1, TLR5, ACSL1, KCTD9, ALDH1B1, F13A1, QDPR, SLC12A2, HPX, GPC3, NR4A3, TREH, LPL, KLK11, GALNT7, FTCD, EGR2, IER3, CYP3A7, CYP4A11, CCNA2, CKAP2, CCNB2, GYS2, PLG, GP5, NRM, POU2AF1, CIDEB, FANCD2, HADH, ANXA10, ARHGAP10, DTNA, IGF2BP1, KDELR3, PLA2G2A, TTK, MSH2, DIAPH3, LRAT, E2F8, SPP1, PKIA, ACSM5, DSCC1, CNGA1, RSPO3, ASPA, MAPK8IP2, FANCI, NEK2, COCH, ADH4, ACADSB, PIPOX, AKAP4, ALDH8A1, GPM6A, CCNE2, PPP1R1B, B3GALNT1, ZNF8, OSMR, C9, PCK2, ZIC2, GNMT, CXCL14, CKS2, PKM, MCM2, ANGPTL3, AASS, BUB1B, TFEC, BDNF, ALDH1L1, RDH16, NQO1, FJX1, ESM1, TAT, GRHPR, CENPF, ECI1, ACADL, LIFR, BCHE, SLC2A2, C8A, SPRING1, BEST1, MGAT4A, LGALS4, S100A10, CCR1, PKMYT1, APOD, PRODH2, NAT2, TMPO, PAFAH1B3, FGF13, F2, CYP2C8, LARP1B, MAPK13, PNMA1, DAO, CLGN, SULT1C2, SLC38A1, IGF1, CCNB1, CRHBP, RABIF, RDH5, HMGCS2, RGS1, RGCC, LEF1, ADAM12, OAT, TAF5L, SYT13, BHMT, NR1I3, LAIR2, CHN1, AZGP1, LRP12, SHMT1, STK17B, AFAP1
